Paper: PMC8073560
Source: Rummagene, which extracts columns of genes from supplementary tables. Genes are given as human symbols even where the study used another organism, and not in the table's order.

Column: animals-11-01146.nxml--Parameter
Caption: been of similar size to size in the other treatments during the C1–C3 stages (**Table 4**)  Mean carapace sizes (carapace width and carapace length) of S.paramamosain in different stage during nursery phase reared in different water temperatures (24, 28 and 32 °C) and ambient temperatures (27–30 °C)24 °CCarapace Width:MC1C2C3C4C5C6C7Carapace Length:
Genes (6): C5, C3, C2, C4A, C7, C6
